Paper: PMC13746710
Source: Rummagene, which extracts columns of genes from supplementary tables. Genes are given as human symbols even where the study used another organism, and not in the table's order.

Column: v1.xml-Table_2-Gene_symbol; 12885_2026_16699_MOESM1_ESM.xlsx-Sheet1-Table_S1_Grid_box_parameters_used_for_molecular_docking_simulations
Genes (7): AKT1, HSP90AA1, SRC, MMP9, EGFR, ESR1, MAP2K1
